Paper: PMC7618896
Source: Rummagene, which extracts columns of genes from supplementary tables. Genes are given as human symbols even where the study used another organism, and not in the table's order.

Column: EMS212840-supplement-table_S1.xlsx-S16_Human_vs_mouse_DE_genes-Gene_symbol
Genes (1283): ABHD2, PELI1, GRAMD1B, VCL, SUMO1, ERC1, SYNDIG1, DOCK2, ABTB3, TNS3, PAM, BAZ1A, CDS1, KCNT2, NPSR1, IQCH, ABLIM2, RPL3, SEMA6A, PLCB1, OSBP2, RASGRF1, STK3, KCNH7, PTPRD, ZNF251, MAN1A1, MAP4K5, CTNNA3, CSMD2, LINGO1, KCNAB1, RGS20, LIFR, RGMB, ABCD2, SCN9A, PWWP2A, RAC1, XKR4, STAT2, TNFRSF21, PREX2, KLF12, AFF3, SFMBT2, EGLN3, APBA1, WASF3, EPS8, SHPRH, PDZD2, SGCD, ARHGAP31, GPI, ARHGEF7, RAB34, SH3PXD2A, WSB1, TMOD1, AIM2, MINK1, PCCA, EMC10, CTXND1, B3GALT2, TUBB2B, HSD17B12, RHOBTB1, PRAG1, TOM1L1, JAK2, ARHGAP32, PTPRM, FRMD4B, NFE2L2, SH3GL3, ZHX2, CDH11, SHOC1, HSP90AB1, KCNIP4, SLC25A13, FUT9, CAMK1D, RNF187, SYNGR1, ZNF280C, COL25A1, PLCB4, TMEM98, DLC1, PRKCE, SH3KBP1, NRCAM, ACOT7, RNLS, JAKMIP1, BLM, CYP20A1, ZMAT3, GOLIM4, MPP7, MTA3, CRADD, CFL2, WDPCP, PRKACB, PEX5L, JAZF1, ACAP3, PRMT8, PPP2R3A, HEATR5A, FRMPD3, GARNL3, EPHB2, ANKS1B, MID1, SYN3, MAMDC2, CD46, BMAL1, PROM1, CDH22, RAPGEF5, FLRT3, FAR2, MTUS2, TXNDC16, RPL18A, PCED1B, RGL1, EXOC6, CYSTM1, NEDD4, ENTREP2, SORCS3, NHSL1, PHACTR1, BRINP3, EPB41L4B, SYPL1, FSTL5, GRINA, GABBR1, CORO2B, TANGO2, FRY, SPATS2L, VEPH1, AHI1, TGFB1, TANC1, MAML2, PCDH19, KHDRBS3, MAMLD1, CELF5, ATP6V0B, NAALADL2, SYNJ2, CDH12, CNPY1, ADAMTS2, TMEM135, POLB, ARHGAP29, GRIP1, PALM2AKAP2, S100B, RUNDC3A, ADAMTS19, RAB37, NALCN, SIPA1L3, RALYL, TRIM36, NRXN1, ADAMTS3, NHS, ARHGAP10, LIN28B, ST6GALNAC3, CC2D2A, ROR2, ONECUT2, KCNN3, LRRTM4, WHRN, CHD9, RECK, FLRT2, FYN, RPS3, LHFPL3, KAT2B, GRM8, NREP, PLS1, EBF2, IGF2R, SGIP1, LGR4, PABPC4, LRRFIP1, GULP1, MYO1D, PKP4, NLGN1, LAMP2, SULF1, CSRNP3, NTRK3, JAK1, TIAM2, GNA12, BCL2, RPS23, SLC25A27, MAP3K19, ELMO1, ROBO1, LHFPL6, NKAIN2, UBA3, PRKCB, UBE2E2, APOD, SRI, PIPOX, EIF3E, NRP1, SLC36A1, CDH9, SEZ6L2, KCND3, SLC1A1, MAPK8IP1, DGKB, GOLM2, PRKRIP1, GNPTG, DPP6, CFLAR, KIF26B, DPP10, RNF150, SEL1L3, LIMA1, TMTC4, CTNNB1, CEP85L, LRP2BP, STOX2, ABHD3, CHD3, HIVEP3, RPS21, AFAP1, SORBS2, SCRN1, ADGRL2, SH3RF3, NPHS1, LRTM1, PDZD4, SEMA3C, FAM13C, GALNT13, SDCBP, SYBU, RASA3, GUCY1A2, TSPAN15, MAN2A1, GREM2, POU6F2, UST, RABGAP1L, ID2, PDGFRB, NAP1L1, SAMD4B, UNC80, CASK, ZRANB3, TMEM196, NYAP2, LINGO2, FKBP8, SUGCT, AGRN, SHROOM4, CNOT2, SLC12A2, DTNB, GOLM1, CCDC92, CPNE4, COCH, ADCY8, IFNGR2, OPHN1, NPC2, IVD, MYO3A, LRP4, MXRA7, ARHGEF4, SMARCA2, PRMT2, ABHD6, HS6ST3, ARHGAP26, SIPA1L1, PFKP, GLCE, GUCY1B1, LARGE1, ST3GAL5, NUCKS1, ADGRV1, LRPPRC, CARMIL1, MSRA, NCAPD3, HMGN3, ACSL3, PCDH15, AGO2, PIK3C2G, PKM, FAM13A, PHYHIPL, CHRM3, ZSWIM5, ORC6, DAAM1, FIGN, THRA, KCNQ5, ZKSCAN1, IGSF21, ARHGAP22, DENND2B, TTLL11, DZIP3, BCL11B, SPATA6, MRTFB, STAC, CDH10, NUSAP1, GPRC5B, RAB31, GNAI1, STARD9, GNAL, GPM6A, SGSM1, ADK, MPDZ, ELAPOR2, MSH3, VAT1L, RFTN1, SNTG1, KCTD16, ACTG1, ARRDC3, DPYD, KCNK10, WIPF3, OLFM3, GRB10, PCDH8, RNF180, DOK6, DOCK5, RARB, DHDDS, RNF144A, PITPNC1, P4HA3, THSD4, GNB4, RPL8, TOM1L2, SLIT1, PRKCA, RNMT, PCSK5, FAM135B, MOB3B, TMEM163, ITM2C, MAF, CRLF3, CCND1, WWP2, FAT3, CRPPA, NICOL1, TMEM132B, RIN2, NDST4, ATP8A2, METRN, RTKN2, ATP8A1, FOXN2, SNTA1, RAPH1, MTCL2, ANKRD6, STIM1, KCNC2, SDK1, PLPP4, HTRA1, PAK5, CST3, ADAM23, INPP4A, SGCE, BRINP2, OSTF1, NCOA7, SPARC, PLEKHH2, EXPH5, EFNA5, SKIDA1, SEMA3A, RPS18, SLC35F4, DLG5, RNF220, COL23A1, GCNT2, RPS8, GPC4, CLSTN2, KLHL5, MCCC1, CNTN3, CDH13, SEPTIN6, ARMH4, LRP1B, PRICKLE2, STK10, PTK2B, STON2, FNDC3B, ASIC2, FRMPD4, SFI1, CUEDC1, ATP11A, ATP1A1, KIF21A, CDKAL1, FRRS1L, TPST1, PIK3C2A, CCNJL, KIT, NEURL1, SHTN1, CTSB, INPP4B, RPS6KC1, TMEM181, SNX14, PDE4DIP, CDH7, SLC35F3, XYLT1, CENPP, ATP13A4, ADCY1, PADI2, VCAN, TMEM184B, UPP2, GAREM1, SEMA5A, NCKAP5, RPL19, MTR, RPL37, TUBA1B, IMMP1L, CCDC50, RTN4, ABCA8, NEDD9, SLC3A2, LY6H, NWD2, EPHA6, CENPT, TSC22D3, CAP2, KCNJ3, ABCA2, TAGLN3, CAMK4, DIPK2A, TBC1D4, GPC6, HSP90AA1, TUBB2A, HECW1, CACNA1D, LUZP2, SGCZ, PRICKLE1, TRPC3, UGGT2, CACNB2, A2M, PACSIN1, PDE9A, TBC1D5, CPE, PTPRT, ZMAT4, IRAK2, RNF182, ANP32E, HOOK2, ASRGL1, EPHA3, PCOLCE2, CAB39L, ATRNL1, TRHDE, MAN2A2, PRKG2, PPT1, PPCDC, PIP5K1B, TACC1, RHOBTB3, MYSM1, DLG2, OPRM1, CHLSN, OPCML, GSN, AGPAT5, ZNF385B, OGFRL1, XKR6, SV2A, NECTIN3, ATXN1, RICTOR, RPS27, MARCKSL1, HNRNPL, NEXMIF, SORL1, COBLL1, CACHD1, EPHB1, FGFR2, GRM1, SYN2, DNAJC24, CHST9, SH3BP4, NDST3, LMO7, IQGAP1, NKAIN1, PTCHD1, CRTAC1, LBR, MANF, PLAT, ACTR3B, ABTB2, UBASH3B, LAMA2, LAPTM4A, AGMO, MORF4L1, GRIN3A, SERPINI1, VWC2, MYO6, LTBP1, ATL2, RETREG3, ANKUB1, SLC25A4, COBL, PLCXD3, RPL27, SMAD2, ST6GALNAC5, PKIG, GNG12, RIMKLB, RGS6, RPS14, LRRTM3, ACSS2, SEC14L1, OMG, CDK8, MAP3K5, PLD5, STK32A, PCGF5, TFCP2, MAP3K13, NAV3, NAV1, ANO3, GLI2, CYTH1, CDK19, ARHGEF37, FGD6, LRMDA, RPS27A, ADD3, MBNL1, RGCC, ATP8B1, TEAD1, MTHFD1L, SORCS1, GSG1L, HIF1A, TUBA1A, NELL2, KIAA1549L, FOXO3, NTRK2, NINJ2, PALLD, PDZRN3, ZFP36L1, BMPER, ARFGEF3, CFAP299, HDAC8, RYR1, RNF43, IGDCC4, USP53, TMEM106B, RAD51B, MOK, LRRC7, SCMH1, PHACTR2, LGR5, ACYP2, GNG2, PTPRJ, PTPRR, LRRC4C, DNM3, PACRG, CCBE1, MAP2K6, CMTM5, CDH2, CSGALNACT1, ZMAT1, KIAA1958, ABLIM3, NBEA, ADCY2, ATP2B1, MGLL, PLA2G4A, KLHL32, TNC, ANGPTL2, CRTC3, PRKD1, DENND11, DAPK1, COL9A3, SETD4, IL1RAP, CLMP, RABL6, MLLT11, TMEM145, PGCKA1, RSRP1, MYO1B, CCDC80, PXYLP1, SAMD12, B3GALT5, FTH1, CA10, RASGEF1C, PARD3, NBAS, TTYH2, NR2F2, BNC2, FBXL7, PURA, L3MBTL4, RGS7, PAPPA, CMTM7, HS3ST4, ITGB4, GLRB, DACH2, NETO1, NELL1, SCN1A, DOCK1, ARHGAP42, PAX6, SERINC5, ARHGAP6, SMYD3, CEMIP2, CD47, TRIM9, PIP4K2A, NRG1, USP24, LPP, TSPAN14, ST6GAL2, RPS6KA1, CDCA2, PDE4B, KCNH8, UNC13C, APLP2, KIF23, PTMA, NTNG1, SFRP1, ZIC4, SLC38A1, GRIA1, GABRG3, UBE3A, TPM4, PLCL1, PCBP1, SAR1B, AKAP19, SNX9, CACNA1C, CYFIP1, IGF2BP3, DPF3, GALNT18, SYT9, RBMS1, STXBP6, TRAPPC12, CTDSPL, KIAA1217, KCNQ1, ITGB8, EXTL3, LMO3, COL18A1, EML1, PRUNE2, SH3PXD2B, MCF2L, RGS7BP, PPA1, RGS9, CNR1, TRPC4, FKBP4, SAV1, TMTC2, NKAIN3, SHROOM3, AOAH, BTBD17, PBX1, SASH1, MOB1B, HIBCH, MFSD11, MAST4, NRXN2, SHISA6, DPYSL5, DIPK1A, SOX8, CNTN2, GNG7, RPL4, TRPC5, KAZN, OLFM1, ATP1B1, PPFIBP1, FAM107B, SNCAIP, TBC1D9B, CPNE8, UTRN, HS3ST5, CSF2RA, TOP6BL, BCAT1, RPS26, ATP6V1B2, FMN1, CDC14B, ADAM12, ZNF804A, KCNIP1, KCNK12, SEMA3E, TAFA2, VSTM2L, RYR3, AK3, GPC5, EPB41L5, TAFA1, RACK1, ATP5F1E, NRG3, RPL27A, PRKAG2, MAGED1, LRRTM1, DPY19L1, ASTN2, CHKA, SOBP, ENOX2, SLC7A6, TIMP4, FKBP5, LAMC1, SESN3, RASSF4, EVA1C, KLHL1, ARK2C, SELENOW, CADPS2, DCLK2, KCNJ6, NTN4, PLCL2, SLC1A3, GRID1, CD9, ASPH, EPHA5, BRCA1, RASSF8, ANO6, HCN1, MTMR10, ZNF704, CEP43, ATP1B3, LIMCH1, FOXN3, NIN, WDFY2, BACH2, ANTXR1, FGF13, TMEM178B, CNTN4, IGSF8, SLC22A23, EVL, CADM4, PRR16, EGFR, SWT1, ALMS1, PIGL, VOPP1, RIPOR2, HS3ST1, AMPH, IL18, CERS4, RUNX1T1, AMMECR1, NAP1L4, SVIL, PPP1R10, SNED1, PGM5, SLC39A11, PKD2, SLC17A6, DCC, SLC7A11, DCAKD, MDGA2, LPAR1, CMYA5, SNX25, GRM7, MTCL1, MPP3, KCTD8, ELOVL5, CAMK2N1, THRB, CCDC85A, THSD7B, RHBDL3, LGI3, LDLRAD4, PGRMC1, ELMOD1, NMNAT2, KCNMB4, SETD7, FHIT, ARHGAP21, SNX32, MIS18BP1, CYP7B1, SHC3, SLC16A7, GRIK1, GREB1L, SLC35F1, SEPTIN4, TMEM47, BCR, CPEB4, LRRN1, RBMS3, ALCAM, IGFBPL1, GPS2, ADRA1A, LRCH1, KHDRBS2, FGD4, IL1RAPL1, SS18, PAK1, RASGRP3, IFT88, ATP8B4, SLC6A11, PID1, SCN2A, DAAM2, DGKG, DHRS7, PPP1R9A, SPECC1, SLC25A12, MSMO1, BCAN, CDK6, MAP3K4, NOS1AP, CPEB3, LRRC3B, NEGR1, NECAB1, SCG3, NPAS3, KIRREL3, PPP6R2, CRYL1, MDGA1, APBB2, RAP1GAP2, CHSY3, TGFB2, CYRIB, NTM, PTPN14, SDC2, PPP2R2B, UNC5D, CPQ, SLC2A13, TTLL5, MGAT4C, RYR2, SULF2, ANO4, FGF9, OSBPL1A, FBL, GALNTL6, PACSIN2, ITGA9, TMC7, SAT2, SKA2, MORN1, TBL1XR1, HSPA8, THSD7A, GNG3, ZBTB16, ST3GAL6, PLCH1, ADAM17, SLC43A2, SNCA, CNTNAP4, LCORL, COL27A1, HLCS, AK5, PGBD5, RPL22, CNTN5, APPL2, FREM2, ADAMTSL1, SHISA9, DLL3, PATJ, PLXNA4, SLC24A3, TNS1, CTNNA1, REPS2, ANLN, TMEM132C, NEFL, ST6GAL1, SPIDR, PHF14, MAP3K1, PARD3B, PLXNC1, SLC9A9, SEPTIN7, DEPTOR, CPNE2, RFTN2, PTCHD4, PDE1C, CHN1, CLU, FAM135A, PDZRN4, CNTRL, WDR49, CACNA1E, TMED9, VRK2, PCDH17, MYRIP, ZNRF1, CDH8, COL19A1, STAMBPL1, PRKG1, PDSS1, ARHGAP15, GRM3, SLC4A8, TECR, SPON1, PCNX2, KCNK2, IQCB1, EPB41L3, SEMA3D, FHOD3, GRK3, RPAP2, RPS6KA2, GPRIN3, GPD2, SPNS2, SH3BGRL, PRCP, RASSF3, FSTL4, DDAH1, RPS27L, MCTP1, RPL38, FBN2, PSME4, SNAP91, PDGFD, ADARB1, RETREG1, TTC39B, SH3GL2, B3GLCT, KCNK1, HLTF, SLC30A10, GSAP, NSMF, KCNQ3, DNAH11, YTHDC2, DIP2B, EEF2K, DIP2A, MAN1C1, PPM1H, PIGN, CTTNBP2, ABHD17B, MGAT5B, EML6, ROGDI, TBC1D1, RPS7, GALNT14, ARHGAP5, PMS1, TSPAN18, VASH1, ELMO2, CALM3, GUCY1A1, PRKD3, IGSF9B, FGFR1, PARM1, TMEM108, NR3C1, MCM9, GPLD1, DIRAS2, ZNF804B, TSPAN17, FOLH1, ITGBL1, KCNK13, RBFOX1, ZPBP, GDAP1, ZDHHC14, GALNT17, SEMA6D, FOCAD, COL4A5, XRCC6, ELF2, TNIK, NAV2, TLL1, L3MBTL3, STAT5B, OXCT1, C3orf70, APC, ARSB, SCG2, EVI5, PCSK2, ABLIM1, EDA, TENM4, DGKI, ZNF618, ANKDD1A, CDKN1C, ACSS1, RPL23, SRR, ITPKB, PHACTR4, AGTPBP1, IL1RAPL2, KCNMA1, MT3, JAM3, PDE3A, SECISBP2L, NR3C2, FRAS1, FABP7, UBR2, FUT8, MTMR7, DOCK9, ARHGEF28, GLIS3, KIF13A, FAM184B, SPOCK3, BMERB1, TRMT9B, TMEFF2, KIF2A, CHRM2, DGKD, SCOC, CALN1, GRIK3, SLC24A4, ACAP2, DLGAP2, PCDH10, DGKZ, CA8, MPZL1, JPH1, EEF1A1, MACROH2A1, ELL2, TNFRSF19, BEND6, FRMD4A, ACER3, MRPS5, FREM1, PLS3, CD82, TMEM59L, RNF152, CKAP5, CCDC82, TMEM117, TSC22D4, BCAR3, AMPD3, GAS7, MICAL2, PLEKHG1, AFF1, TMTC1, SNTB1, SOAT1, CTNNAL1, CADM1, DOP1B, KCNB2, SCUBE2, PLCE1, PPP1R21, NCK2, WSCD2, MACF1, EIF4A1, TLCD3B, LDB2, CD2AP, CLVS1, PHKB, PCSK6, NCAM2, PTPRO, RASAL2, CDH20, SUSD4, TSPAN9, C10orf90, BCOR, CHST11, ALDH1L1, CSMD3, ATP10B, SLC7A14, MITF, KCNIP3

Column: EMS212840-supplement-table_S1.xlsx-S18_human_CREs_linked_to_DE_gen-symbol
Genes (842): SYNJ2, THSD4, HIVEP3, WIPF3, FSTL5, BMERB1, BCR, SS18, RPS6KC1, RNMT, ZFP14, DPYD, BICC1, PPP1R21, ALCAM, DPP10, GATM, CDH13, NRXN1, DNM3, MTR, CPQ, HECW1, ZSWIM5, SLC4A8, FGF13, FAT3, PTPRM, TUBB2B, STAT5B, HSP90AB1, PLCB4, LRFN5, CNTN5, ROBO1, WHRN, ATP10B, CALN1, SH3PXD2B, KIRREL3, PHACTR1, HIBADH, EIF3H, TSPAN15, NICOL1, TRIM36, OMG, CHN1, PPP2R2B, PGM1, FAM184B, PLAT, NBAS, EPS8, ACER3, RAP1GAP2, NLGN1, PDZRN4, SLC6A11, PIK3CA, IQCH, TOP6BL, ANTXR1, NELL2, LDLRAD4, UBA3, LRRC3B, EVI5, RETREG1, GLI2, PROM1, SKA2, MSRA, SGIP1, RPL3, NRP1, KAT2B, TPM1, PTPRO, TMOD1, KCNT2, KCNIP1, PDZRN3, RPL4, CPNE2, MPZL1, OSBP2, GABRG3, NEURL1, EDA, BMPER, TUBB2A, LRRN1, MCF2L, OPRM1, COCH, TMTC1, NEXMIF, CTNNA3, GRID1, SAT2, TMEM132B, CACHD1, USP24, RNF180, ST3GAL6, AMPD3, IQGAP1, FAM13A, ZBTB16, ID2, MPP3, TMEM106B, COL18A1, FHOD3, HOOK2, NPAS3, NR3C1, PCBP1, ATL2, CD82, SOBP, LBR, DPP6, ADGRV1, DLG2, MYO1D, TMEM108, TMEM163, CAPZA2, FOCAD, STAC, MT3, ZFP36L1, AK5, LRCH1, TMEM196, ACSL3, CAMK4, NRIP1, FAM135B, SVEP1, MXD4, EVA1C, COBL, PRR16, ARHGAP15, ZNRF2, CHST11, ASRGL1, SH3PXD2A, LHFPL3, RPS27, PLD5, LGR5, PHKB, KIF26B, SEMA3C, PPFIBP1, COL27A1, ATP8A2, DIPK2A, ACYP2, TMEM117, NAV1, DOCK2, COL23A1, ANP32E, ABLIM1, TMEM59L, AOAH, ANP32B, SPON1, WSB1, NELL1, LINGO1, IGF2BP2, TANC1, LRRTM4, APOD, NEGR1, ADK, NEDD9, KIF2A, CPNE4, RPS23, LPAR1, PDZD2, RGS9, AKAP19, DOK6, CCDC88C, COBLL1, VSTM2A, RPAP2, TOM1L1, SGCD, MIS18BP1, MACROH2A1, PRCP, RHOBTB1, CHLSN, MTUS2, SLC24A4, RICTOR, EPB41L3, GPRIN3, NTM, PRMT8, SIPA1L3, NTNG1, FGFR1, NETO1, SERPINI1, ADCYAP1, IGDCC3, CDK6, A2M, WWP2, NKAIN2, AKAP6, DUSP16, KCNJ6, CTXND1, PLCB1, ATP1B1, SLC2A13, GRM7, PGBD5, PDE1C, ATP8B4, TIAM2, CYP7B1, MYRIP, OPHN1, ROR2, NAP1L4, RPS8, DTNB, POU6F2, SLC25A13, UST, MYO3A, FSTL4, RASGRF1, GRIA1, FARP1, DEPTOR, ZNF804A, NHSL1, ITPK1, NIN, TAFA2, FNDC3B, TMEM132C, PLEKHH2, GPC6, GRIK1, RNF220, CPEB2, CCBE1, ATP11A, CPEB3, PIGN, EPHA6, RALYL, EGFR, CAP2, HLTF, CEP85L, SAV1, SHTN1, PRKAG2, FLRT2, COL25A1, ZNF704, TBC1D4, UNC80, KIFC3, FLNB, TEAD1, GPM6A, LDHB, ANKRD6, KCTD8, GOLM1, SLC30A10, SORL1, LCORL, CPM, KLHL1, PAPPA, SLC24A3, CMYA5, RIN2, NALCN, IL1RAP, SEPTIN6, DNAJB14, NOS1AP, JAM3, FUT9, ARHGAP10, KCNIP4, ST6GALNAC5, KCNK12, GULP1, SLC35F1, CHSY3, OGFRL1, TPST1, NRG3, GNAL, LUZP2, FBN2, ELAPOR2, GUCY1A1, MFSD11, ABTB3, ELL2, ARHGAP6, IFT88, LRTM1, PTPN14, SLC35F4, FBXL7, FAM13C, DIPK1A, LGR4, MAN2A1, SVIL, TNFRSF19, KCNMA1, ARFGEF3, RAC1, PRUNE2, RPS6KA2, SNAP91, KLHL32, KCNN3, CCT2, RPL38, RGS7, PDE9A, GOLIM4, AK3, C3orf70, PLXNC1, CLU, MCC, TMEM98, ACAP3, GALNT18, DDAH1, CACNA1E, GRM3, SEC14L1, NCK2, PRKRIP1, CMTM7, NFE2L2, SPNS2, PRKD1, CNR1, BLM, KHDRBS3, CA8, GNG7, SAMD12, SPIDR, PCNX2, DAAM1, SUSD4, ADCY2, CC2D2A, CLVS1, UBE2E2, SEMA3A, FAR2, CYP20A1, OSBPL1A, TUBA1B, FREM1, ANKUB1, PIGL, MAGED1, MGAT4C, GPC5, RNF150, PTMA, ANKS1B, GARNL3, PTK2B, ACTG1, BNC2, KCNQ5, CRADD, CRYL1, RPS14, ATXN7L1, CD46, KIAA1217, ADAMTS19, ARSB, JAZF1, EGLN3, CNTNAP4, GRAMD1B, CTNNA1, DHRS7, PDE4B, THRB, SHISA6, ZNF618, ZRANB3, GRB10, PRKCE, SEMA3E, ARHGAP22, LMO3, HIBCH, SHPRH, VCAN, TSPAN18, PLCH1, ANKDD1A, USP53, XKR6, FGF9, PIP5K1B, ITGB4, IVD, PDE3B, ZMAT3, OLFM3, CCDC146, RPS27A, EXPH5, RPL8, SHOC1, CYTH1, ATRNL1, RAPGEF5, ST3GAL5, ADAM12, TBC1D1, CPEB4, SPATS2L, RGL1, FYN, SUGCT, HMGN3, PLCL2, MCCC1, CPNE8, WDFY2, PRKG1, EVL, GALNT13, SLC7A14, RFTN2, NRG1, CEBPZ, NUCKS1, UQCR10, SGSM1, GCNT2, SYPL1, SHROOM4, RIPOR2, PRMT2, UNC5D, MAN1A1, PARM1, PCGF5, FTH1, CACNA1C, CDC14B, PCOLCE2, MAP3K5, ANO4, CCDC82, RAD51B, RARB, RPS15A, PLS1, GRM8, EEF1A1, GDAP1, AFAP1, MOB1B, SRI, SCN9A, DOCK9, SMAD2, PALS1, SLC1A3, PREX2, IL1RAPL1, TGFB1, ATP8B1, GOLM2, EXOC6, CDS1, LRP4, PMS1, SCG3, PKM, PHACTR4, PGCKA1, GNB4, RPS7, SLK, PRKACB, LAMA2, AAMDC, RGCC, LRPPRC, MPDZ, CNN3, SEMA3D, CNTN1, PKD2, NECAB1, LIMCH1, ADCY1, GLCE, MTA3, LRRFIP1, PIPOX, COL4A5, GRIK3, SH3BGRL, CACNB2, SLC39A11, SLC36A1, TTLL5, CAMK2N1, CCDC92, NTRK3, CNTRL, CORO2B, DGKB, ADARB1, SH3GL2, KCNH7, MSH3, PALLD, NPSR1, ITGBL1, RASSF4, BRCA1, TTLL11, DNAH11, L3MBTL4, SFRP1, AFF3, CEP43, LRRTM3, ARHGAP29, KIF13A, ETV6, NCAM2, LTC4S, RPL19, CAMK1D, WDR49, CTTNBP2, FAM107B, ABHD2, INPP4A, CHST9, GALNTL6, LAMC1, FRRS1L, LRP2BP, EEF1D, ZDHHC14, GAS7, CADPS2, ARHGAP26, IGSF21, ZNF251, AGTPBP1, SLC35F3, CDKN1C, WASF3, DLL3, TPM4, PLPP4, TMTC2, INPP4B, DIP2A, PCDH8, NMNAT2, DPY19L1, FABP7, SLC22A23, RPS27L, NTRK2, FOXN2, VSTM4, LPP, ST6GAL2, ZHX2, DSCAML1, ESRRG, THSD7B, AGMO, ST8SIA5, PCSK5, CFLAR, COL19A1, MBNL1, METRN, FIGN, HTRA1, VASH1, ONECUT2, PRKG2, GRM1, B3GAT2, HSPA8, TSC22D3, MAP3K4, RNF144A, MCTP1, MAML2, ADD3, DENND11, SLC1A1, ARHGAP32, SYNDIG1, SCN1A, TXNDC16, TRPC3, GAREM1, MRPS5, PPA1, RYR1, EML1, CYSTM1, SORCS3, TFCP2, SH3GL3, TRIM9, RFTN1, RPL18A, CENPP, NPHS1, PADI2, TUBB, MTHFD1L, LRP1B, RUNX1T1, SNX25, MID1, DLC1, ITGB8, STAT2, VWC2, PHACTR2, CELF5, NFASC, EPB41L5, SLC7A6, CNTN3, HS3ST5, KCNQ3, NWD2, SPOCK3, ROGDI, SEL1L3, SCN2A, ADAM23, ITPKB, SEMA6D, CSMD2, PIK3C2G, FHIT, ADAM17, SHISA9, SDCBP, SERINC5, UTRN, IFNGR2, FGD4, MOB3B, KLHL5, SPATA6, PRKAR1B, CA10, ELMO1, RPL23, NDST4, RGMB, PPP6R2, OLFM2, RTKN2, RECK, ARHGAP42, SESN3, KCNC2, PTBP3, EIF3E, PGRMC1, C10orf90, ADAMTSL1, RAB37, DPF3, NCKAP5, PRAG1, FRAS1, CRTC3, HS3ST4, RNF152, DGKG, FRMD4A, PDGFRB, TNS3, PDE3A, RASSF8, PRDX1, RPL27A, ABHD3, SLIT1, CTDSPL, ELF2, ARHGEF7, CSRNP3, MAP3K13, ZKSCAN1, GALNT14, AFF1, SASH1, VRK2, KCNMB4, DLGAP2, MTMR7, NAALADL2, ELMO2, GRK3, PCED1B, ATXN1, SELENOW, SH3RF3, SNX9, RPL37, VAT1L, RNF43, DLG5, ELOVL5, SCUBE2, KCNH8, GSN, ARHGAP31, TMTC4, CFAP299, ABLIM3, ASIC2, HIF1A, UGGT2, UBR2, ATP13A4, GREB1L, ACTR3B, TAFA1, ST6GAL1, CPE, LMO7, ZMAT4, ARHGEF4, CRTAC1, GNAI1, PACSIN2, UNC13C, DAPK1, OPCML, APPL2, CHRM3, RAPGEF4, CLSTN2, PID1, NAP1L1, HLCS, RASGEF1C, ATP5F1E, AGO2, CCDC136, CDK19, RIMKLB, PARD3B, FAM135A, GPD2, MXRA7, BCL2, FOXO3, VSTM2L, DCLK2, BRINP3, BCAT1, SNX14, CDH9, UQCRB, LHFPL6, RPS3, CARMIL1, NREP, ANKRD28, SHROOM3, DPYSL5, UFL1, FGD6, ATP1B3, ARK2C, CERS4, EPHB2, XYLT1, TENM4, P4HA3, PHYHIPL, BAZ1A, SYT9, SDC2, CSGALNACT1, MOK, ST6GALNAC3, LIMA1, PCCA, RHOBTB3, ITGA9, GREM2, SFMBT2, RPS21, ABTB2, RPS18, EIF3F, RYR3, NR3C2, CNTN4, ATP5MJ, GNG2
